Source: Rummagene, which extracts columns of genes from supplementary tables. Genes are given as human symbols even where the study used another organism, and not in the table's order.

Genes (9): CDH2, CNN1, COL1A1, COL1A2, DDR2, FAP, FN1, SMTN, VIM
Column: main.nxml-Table_2-Full_name

Paper: PMC12627394
